Paper: PMC2758142
Gene lists read by software from the paper's tables and supplementary files (Rummagene). Names were converted to human gene symbols, whatever the organism studied; row order is not kept.

Column: ddp361.nxml--Gene_and_polymorphism_name
Genes (18): ANGPTL3 APOE LDLR APOB CILP2 APOA5 LPL LIPC SELP GALNT2 TRIB1 GCKR APOC3 BAZ1B TBL2 SUGP1 BUD13 PSRC1
